Paper: PMC12709148
Source: Rummagene, which extracts columns of genes from supplementary tables. Genes are given as human symbols even where the study used another organism, and not in the table's order.

Column: ol-31-02-15423.nxml-Table_II-Antigen
Genes (15): CD19, CD2, CD33, CD34, CD38, CD4, CD5, CD7, CD8A, ITGA2B, KIT, MME, NCAM1, PTPRC, TFRC
